Gene lists read by software from the paper's tables and supplementary files (Rummagene). Names were converted to human gene symbols, whatever the organism studied; row order is not kept.

Genes (535): ABCD3, ABCF1, ABCF2, ACTB, ACTG2, ADAMTS1, ADAR, AGK, AHCYL1, AIFM1, ALB, ALYREF, ANKRD36C, ANKZF1, AP2B1, AP2M1, ARHGEF2, ARMCX4, ASCC1, ATAD3A, ATAD3B, ATP1A2, ATP5F1C, AZGP1, BAG2, BAG5, BMS1, BOP1, BRI3BP, BRIX1, BYSL, C1QBP, C1orf35, C2, CACYBP, CALML5, CAPRIN1, CCNB1, CCT2, CDC73, CDK4, CDKN2A, CDSN, CEBPZ, CENPB, CKAP4, CMSS1, CNIH4, CNKSR2, CSDE1, CSNK1E, CSNK2A1, CSNK2A2, CSNK2B, CSTA, CTPS1, DAP3, DARS1, DCD, DCLRE1A, DDB1, DDX1, DDX10, DDX17, DDX18, DDX21, DDX24, DDX27, DDX31, DDX3X, DDX41, DDX47, DDX5, DDX50, DDX52, DDX54, DDX55, DDX56, DHX15, DHX30, DHX36, DHX37, DHX40, DHX57, DHX9, DIMT1, DKC1, DNAJA1, DNAJA2, DNAJA3, DNAJB6, DNAJC2, DNAJC7, DNAJC9, DPM1, DRG1, DSG1, DSP, DYNLL2, EBNA1BP2, EEF1A1, EEF1E1, EEF2, EFCC1, EIF2S1, EIF2S2, EIF2S3, EIF6, EMD, ENO1, EPRS1, ERAL1, ERCC6, ESF1, EWSR1, EXOSC10, EXOSC4, EXOSC6, EXOSC7, EXOSC9, FARS2, FAU, FBL, FEN1, FKBP5, FKBP8, FLG2, FMR1, FTSJ3, FXR1, GAPDH, GAR1, GATAD2B, GBF1, GMPS, GNL2, GNL3, GNL3L, GPATCH4, GPC4, GPX4, GRSF1, GRWD1, GTF3C1, GTF3C2, GTF3C3, GTF3C4, GTF3C5, GTPBP1, GTPBP4, H1-0, H1-10, H1-2, H1-3, H1-4, H2AC20, H2BC18, H2BC21, H3-3B, H4C4, HACD3, HADHA, HADHB, HDAC1, HDAC2, HERC5, HNRNPA0, HNRNPA1, HNRNPA3, HNRNPF, HNRNPH1, HNRNPH2, HNRNPK, HNRNPM, HNRNPR, HNRNPU, HRNR, HSP90AA1, HSP90AB1, HSPA1B, HSPA5, HSPA8, HSPA9, HSPD1, HSPH1, HUWE1, IGF2BP1, IGF2BP2, IK, IKBIP, ILF2, ILF3, IMPDH2, IPO7, IQGAP1, IRS4, JUP, KHDRBS1, KIF2A, KNOP1, KPLCE, KPNA2, KPNA3, KPNB1, KRI1, KRR1, KRT1, KRT10, KRT14, KRT17, KRT2, KRT5, KRT6A, KRT72, KRT9, LARP4B, LBR, LCN1, LLPH, LMNA, LOC102724594, LRPPRC, LRRC47, LRRC59, LTV1, LUC7L, LUC7L2, LUC7L3, LYAR, LYZ, MAD2L1, MAGED1, MAP4K4, MAP7D1, MAPK3, MARK2, MATR3, MBD3, MCM10, MCM3, MKI67, MRPL11, MRPL22, MRPL41, MRPS10, MRPS11, MRPS12, MRPS14, MRPS15, MRPS16, MRPS17, MRPS18B, MRPS2, MRPS21, MRPS22, MRPS23, MRPS24, MRPS25, MRPS26, MRPS27, MRPS28, MRPS31, MRPS33, MRPS34, MRPS35, MRPS5, MRPS6, MRPS7, MRPS9, MSI1, MTA2, MTA3, MTDH, MTPAP, MYBBP1A, MYO18B, NAP1L1, NAT10, NGDN, NHP2, NIFK, NIP7, NKAP, NKRF, NLRP3, NOC3L, NOC4L, NOL6, NOM1, NOP16, NOP2, NOP56, NOP58, NOP9, NPM1, NPM3, NSA2, NTPCR, NUCLEOLIN, NXF1, OASL, PCBP1, PCBP2, PDCD11, PDCD2L, PELP1, PES1, PGAM5, PGRMC1, PHF6, PINX1, PIP, PIP5K1A, PLCXD2, POLD1, POLE3, POLR2B, POLR2E, POLR2H, POLRMT, POP1, PPAN, PPM1G, PPP1CC, PPP2R1A, PPP5C, PPP6R3, PRDX1, PRDX2, PRDX4, PRKDC, PRPF19, PRPF8, PRRC2C, PSME3, PTBP1, PTCD3, PTDSS1, PTGES3, PTRH2, PURA, PWP2, RACK1, RBBP4, RBBP7, RBM25, RBM28, RBM34, RBM39, RBMX, RCC2, RCL1, REEP4, RFC1, RFC2, RFC3, RFC4, RFC5, RIOX2, RPL10, RPL10A, RPL11, RPL12, RPL13, RPL13A, RPL14, RPL15, RPL17, RPL18, RPL18A, RPL19, RPL21, RPL22, RPL23, RPL23A, RPL24, RPL26, RPL27, RPL27A, RPL28, RPL29, RPL3, RPL30, RPL31, RPL32, RPL34, RPL35, RPL35A, RPL36, RPL36A, RPL36AL, RPL37A, RPL38, RPL39, RPL4, RPL5, RPL6, RPL7, RPL7A, RPL7L1, RPL8, RPLP0, RPLP1, RPLP2, RPN1, RPP30, RPS10, RPS11, RPS12, RPS13, RPS14, RPS15, RPS15A, RPS16, RPS17, RPS18, RPS19, RPS2, RPS20, RPS21, RPS23, RPS24, RPS25, RPS26, RPS27, RPS28, RPS29, RPS3, RPS3A, RPS4X, RPS5, RPS6, RPS7, RPS8, RPS9, RPSA, RRP12, RRP15, RRP1B, RRP7A, RRP8, RRS1, RSL1D1, RTCB, RUVBL1, S100A9, SARS2, SBSN, SEC61B, SERBP1, SERPINB12, SGPL1, SIRT1, SKP1, SLBP, SLC16A1, SLC25A1, SLC25A10, SLC25A11, SLC25A13, SLC25A3, SLC25A5, SLC25A6, SLIRP, SMC1A, SMC2, SMC3, SNRNP200, SNRNP70, SNRPB, SNRPD1, SNRPD3, SNRPE, SNRPF, SNW1, SPOUT1, SRP14, SRP9, SRPK1, SRPRB, SRSF1, SRSF10, SRSF2, SRSF3, SRSF5, SRSF6, SRSF7, SSR1, SSR3, SSR4, STAU1, STRAP, STUB1, SURF6, SYNCRIP, TCP1, TECR, TFB1M, TIMM50, TMA16, TMCO1, TMEM33, TOMM20, TRA2A, TRA2B, TRAF4, TRIM26, TRIM27, TRIM28, TRIM72, TRMT1L, TUBA1B, TUBB, TUBB4A, TUBB4B, TUFM, TXN, U2AF2, UBA52, UPF3B, USP7, USP9X, UTP18, VDAC2, WDR12, WDR36, XRCC5, XRCC6, XRN2, YBX1, YBX3, YTHDC2, YTHDF2, ZC3HAV1, ZFR
Column: pnas.2404383121.sd01.xlsx-Dataset_S1-Dataset_S1_TAP-MS_Identifies_CSB-Associated_Proteins_UV_vs_NT_Related_to_Fig_1

Genes (425): AAK1, AASDHPPT, ABCF1, ABI1, ACACA, ACTB, ACTG2, AGAP3, AGK, AHCTF1, AHCYL1, AKAP8L, ALB, AMPD2, AP1B1, AP2A1, AP2A2, AP2B1, AP2M1, AP2S1, AP3D1, ARL6IP4, ARMCX4, ARRB1, ARRB2, ATF3, ATP1A1, ATP5F1A, ATP5F1C, AURKA, AZGP1, BAG2, BCAS3, BPTF, BUB3, C1QBP, C1orf35, CACYBP, CAD, CALML5, CALN1, CAMKV, CCNB1, CCT2, CCT3, CCT4, CCT5, CCT6A, CCT7, CCT8, CDK1, CDK4, CDKN2A, CHEK1, CHMP1A, CNIH4, CNP, CPNE3, CREB1, CSNK1A1, CSNK1E, CSNK1G3, CSNK2A1, CSNK2A2, CSNK2A3, CSNK2B, CSTA, CTNND1, CTPS1, CYFIP2, DCAF7, DCD, DDB1, DDX17, DDX39A, DDX3X, DDX41, DDX47, DDX5, DDX56, DDX6, DEK, DHX15, DIP2B, DLG3, DNAJA1, DNAJA2, DNAJA4, DNAJB6, DNAJC7, DOCK7, DSC1, DSG1, DSP, DYNLL2, ECT2, EEF1A1, EEF1B2, EEF1G, EEF2, EEFSEC, EIF2S3, EIF4A1, EIF5A, ELOA, EMD, ENO1, ERCC3, ERCC6, ERCC6L, ERLIN1, EXOC1, EXOC4, EZR, FAM111B, FAM91A1, FASN, FAU, FBRS, FLG, FLG2, FOXK1, FOXK2, FRG1, FTSJ1, FXR1, GAPDH, GNB1L, GNL3, GPX4, GRK6, GRWD1, GSK3B, GTF2H1, GTF2H2, GTF2H3, GTF2H4, H1-0, H1-10, H1-2, H2AC20, H2BC18, H2BC21, H3-3B, H4C4, HACD3, HBS1L, HIGD1A, HMGB1, HMMR, HNRNPF, HNRNPH1, HNRNPK, HNRNPM, HNRNPU, HRNR, HSP90AB1, HSPA1B, HSPA4, HSPA5, HSPA8, HSPA9, HSPB1, HSPD1, HSPH1, IMPDH2, INTS14, IPPK, IQSEC1, IRS4, ITPR2, JPH1, JUN, JUP, KANSL2, KATNA1, KATNB1, KATNBL1, KIF2A, KPNA2, KPNB1, KRT1, KRT10, KRT14, KRT16, KRT17, KRT2, KRT5, KRT6A, KRT72, KRT77, KRT78, KRT9, LANCL2, LBR, LCN1, LLGL1, LMNA, LOC102724594, LRPPRC, LRRC47, LUC7L2, LUC7L3, LYZ, MAGED2, MALSU1, MAP3K4, MAP4, MAP4K4, MAPK1, MAPK3, MCM3, MCM5, MCRS1, MICU2, MSH2, MSH3, MSH6, MSN, MTHFD2, MYO18B, NBN, NECAP1, NECAP2, NFKBIL1, NKAP, NLRP3, NMD3, NME1, NONO, NOP58, NOSIP, NPM1, NPM3, NTPCR, NUDT11, NUMB, NUSAP1, OBSL1, OTUB2, PAICS, PCBP1, PCBP2, PCGF5, PCMT1, PDCD2, PDCD2L, PELO, PES1, PFKM, PFKP, PGAM5, PGRMC1, PHF6, PHGDH, PICALM, PIP4K2A, PIP4K2B, PIP4K2C, PIP5K1A, PKN2, PLCD3, PLCXD2, PLD2, PLEKHF1, PLK1, POLR1F, PPIL4, PPP2R1A, PRDX1, PRDX2, PRDX3, PRDX4, PRKAG1, PRKDC, PRMT5, PRPF19, PRPF31, PRPS1, PRSS1, PSMC5, PSME3, PTRH1, PXK, PYCR3, RAB11FIP5, RAN, RASA2, RBBP4, RBM39, RCC2, RING1, RIOX2, RNF138, RNF2, RPL10, RPL11, RPL13, RPL14, RPL15, RPL17, RPL19, RPL21, RPL22, RPL23, RPL23A, RPL24, RPL26, RPL27, RPL27A, RPL28, RPL29, RPL3, RPL31, RPL32, RPL35, RPL36A, RPL38, RPL4, RPL6, RPL7, RPL7A, RPL8, RPN1, RPS11, RPS12, RPS13, RPS14, RPS15, RPS15A, RPS16, RPS17, RPS18, RPS19, RPS2, RPS20, RPS23, RPS24, RPS25, RPS26, RPS27, RPS27L, RPS28, RPS3, RPS3A, RPS4X, RPS5, RPS6, RPS6KA3, RPS6KA4, RPS7, RPS8, RPS9, S100A9, SARS2, SBF1, SBSN, SEC14L3, SEC24C, SEC61B, SERBP1, SGPL1, SKI, SLC16A1, SLC25A1, SLC25A11, SLC25A13, SLC25A3, SLC25A5, SLC25A6, SMAD3, SMC2, SMC4, SNX2, SNX8, SNX9, SRP14, SRP9, SSR1, STK36, TCAF1, TCEA1, TCP1, TECR, THOC3, TMA16, TMEM165, TMEM33, TMPO, TOE1, TOPBP1, TRAF4, TRIM28, TRIM72, TUBA1B, TUBB, TUBB4A, TUBB4B, TUFM, TULP3, TXLNA, TXN, U2AF2, UBA52, UBE2S, UPF3B, USP34, USP46, USP7, UTP6, VAPA, VDAC2, WDR11, WDR48, WDR6, XPO1, YTHDF2, YWHAB, YWHAE, YWHAG, YWHAQ, YWHAZ, ZMYM1, ZNF207, ZPR1
Column: pnas.2404383121.sd02.xlsx-Dataset_S2-Dataset_S2_TAP-MS_Identifies_C18ORF25-Associated_Proteins_UV_vs_NT_Related_to_Fig_1

Paper: PMC11181095
